Gene lists read by software from the paper's tables and supplementary files (Rummagene). Names were converted to human gene symbols, whatever the organism studied; row order is not kept.

Genes (5): MICA, MICB, PAN2, SETD1A, SYS1
Column: 12920_2020_Article_662.nxml--Gene
Caption: promoters and the associated TFs whose binding sites were disrupted by these variants (Table **2**)  Candidate functional variants in promoters associated with psoriasis riskRESTARNT, BHLHE40TCF3SPI1EGR1CEBPB

Genes (5): CEBPB, EGR1, REST, SPI1, TCF3
Column: 12920_2020_Article_662.nxml--TF

Paper: PMC6977261
